Gene lists read by software from the paper's tables and supplementary files (Rummagene). Names were converted to human gene symbols, whatever the organism studied; row order is not kept.

Genes (2021): AASS ABCA1 ABCB10 ABCC1 ABCC3 ABCC4 ABCC9 ABHD17C ABHD4 ABHD5 ABI2 ABRAXAS2 ABT1 ACADSB ACAT1 ACAT2 ACBD6 ACLY ACO1 ACOT13 ACP3 ACSF2 ACSL3 ACSL5 ACTG2 ACTR1A ADA ADAM10 ADAM15 ADAM33 ADAMTS1 ADAMTS15 ADAMTS2 ADAMTS6 ADCY3 ADCY7 ADGRA2 ADGRA3 ADGRB2 ADGRG1 ADGRL2 ADH1B ADK ADM ADORA2B ADRB2 AFAP1 AFAP1L1 AFF3 AFF4 AFG3L2 AFTPH AGBL5 AGPAT5 AGTPBP1 AHR AIDA AK2 AK4 AK5 AKR1A1 AKR1B1 AKR1C1 AKR1C2 AKR1C3 ALDH18A1 ALDH1A1 ALDH1B1 ALDH2 ALDH3B1 ALDH6A1 ALDH9A1 ALDOC ALK AMD1 AMOT AMPD3 AMZ2 ANAPC1 ANAPC13 ANGPT1 ANGPTL2 ANK2 ANKFY1 ANKRD13A ANKRD18B ANKRD35 ANKS1A ANLN ANO10 ANO4 ANO6 ANPEP AP1AR AP1G1 AP1S2 AP2B1 APBA2 APBB1 APBB2 APC APCDD1L APIP APLP2 APOBEC3B APOL3 APPBP2 APPL1 APPL2 AQR AR ARCN1 AREL1 ARHGAP19 ARHGAP29 ARHGAP35 ARHGEF12 ARHGEF25 ARHGEF40 ARID5B ARL10 ARL15 ARL3 ARL5A ARMCX1 ARMCX3 ARPC1A ARSB ARSJ ASAP1 ASAP3 ASB13 ASF1B ASPH ASPM ATAD2 ATAD5 ATG14 ATG3 ATG5 ATL1 ATL2 ATL3 ATP11C ATP13A3 ATP1A2 ATP2B1 ATP2B4 ATP2C1 ATP5F1B ATP5F1C ATP5IF1 ATP5MC1 ATP5PO ATP6V0E1 ATP8B1 ATXN10 AUH AURKA AURKB AVL9 B2M B3GLCT B3GNT9 B4GALT7 B4GAT1 BAALC BACE1 BAG2 BASP1 BAZ1A BBIP1 BBS1 BCAR3 BCAT1 BCKDHA BCKDK BDKRB1 BECN1 BEND6 BET1 BEX3 BFSP1 BICC1 BICD2 BID BIN1 BIRC3 BIRC5 BIVM BKGD BLM BLTP1 BLTP3B BLVRA BMAL2 BMP2K BMPR2 BNC2 BNIP3 BOD1 BORA BPNT2 BRIP1 BRSK1 BTBD1 BTBD2 BTF3 BTN2A1 BTN3A1 BTN3A2 BTN3A3 BUB1 BUB1B BZW2 C12orf75 C18orf54 C19orf12 C1QTNF1 C1R C3 C3orf70 C4orf46 C6orf89 C7 C8orf88 CA12 CA9 CABLES1 CABLES2 CACUL1 CACYBP CADM1 CALCRL CALM1 CAMK1 CAMK1G CAMK2N1 CAMK4 CAMSAP2 CAPN1 CAPN5 CAPZA2 CARM1 CARNMT1 CASD1 CASP1 CASP3 CAT CATSPER1 CAV1 CBLL1 CBR3 CBX3 CC2D2A CCBE1 CCDC14 CCDC149 CCDC150 CCDC28B CCDC71L CCDC85B CCDC85C CCDC88A CCL2 CCNA2 CCNB1 CCNB2 CCNF CCNG2 CCNY CCR1 CCT8 CD109 CD248 CD274 CD4 CD46 CD47 CD55 CD68 CD82 CD83 CD9 CDC14B CDC20 CDC25B CDC25C CDC27 CDC42 CDC42EP3 CDC42EP4 CDC42SE2 CDC45 CDC50B CDCA2 CDCA3 CDCA7 CDIN1 CDK1 CDK14 CDK15 CDK16 CDK17 CDK19 CDK2 CDK2AP1 CDK6 CDKN2A CDKN2B CDKN2C CDKN3 CDON CDS2 CEBPD CEBPZOS CELF2 CEMIP CEND1 CENPA CENPE CENPF CENPI CENPK CENPN CENPU CENPW CEP104 CEP128 CEP152 CEP20 CEP55 CEP70 CEP85 CEPT1 CERCAM CERK CETN2 CGGBP1 CHAF1A CHCHD3 CHCHD7 CHD3 CHEK1 CHIC1 CHN1 CHPT1 CHSY1 CIAO2A CIBAR1 CILK1 CIP2A CISD2 CIT CKAP2 CKAP2L CKAP4 CKS1B CKS2 CLASP1 CLASP2 CLCF1 CLDN11 CLDND1 CLIP4 CLMP CLOCK CMC2 CMC4 CMPK1 CMSS1 CMTM4 CMTM6 CNBP CNIH4 CNKSR3 CNOT9 CNTLN CNTN3 CNTNAP1 CNTRL COA1 COA3 COBLL1 COL1A2 COL23A1 COL24A1 COL3A1 COL5A2 COLGALT2 COMMD2 COPRS COPS7A COQ10A COQ2 COQ9 CORO2A CORO2B COX11 COX14 COX15 COX20 COX6A1 CPAP CPD CPED1 CPM CPNE1 CPNE3 CPS1 CPT1C CPXM2 CRABP2 CREBL2 CRIM1 CROT CRTC3 CRYBG3 CSDC2 CSDE1 CSF1 CSPG4 CSRP1 CSRP2 CTBP2 CTNND1 CTNND2 CTPS2 CTSK CTSL CTSS CTTNBP2 CUL4A CUTC CUX1 CXCL8 CYB5A CYB5R2 CYB5R4 CYFIP1 CYP27A1 CYP51A1 DBF4 DBI DBP DCAF16 DCAKD DCHS1 DCLK2 DCN DCPH1 DCTN4 DCTN5 DCTPP1 DDAH1 DDHD2 DDIAS DDX18 DEDD DEK DENND10 DENND1A DENND1B DENND2A DENND4A DEPDC1 DEPDC1B DESI1 DGCR2 DGKE DGLUCY DHCR24 DHFR DHRS7 DHTKD1 DIABLO DICER1 DIMT1 DIPK1A DIPK2A DKK1 DKK3 DLC1 DLGAP5 DLST DMXL2 DNAAF9 DNAJB4 DNAJB5 DNAJC22 DNASE2 DNMBP DOCK5 DOCK7 DOK1 DOK4 DOP1B DPF3 DPYSL2 DRAP1 DRP2 DSE DSN1 DSP DTNA DTX4 DTYMK DUSP10 DUSP18 DUSP5 DUT DYNC1LI2 DYNLT3 DYRK3 E2F1 E2F5 EAF1 EBF1 EBP ECE1 ECI2 ECT2 EDEM2 EDN1 EEIG1 EEIG2 EEPD1 EFEMP1 EFHD2 EFR3A EGFR EHBP1 EHF EID1 EID2 EIF1AX EIF2A EIF2B3 EIF3K EIF4E EIF4EBP1 EIF4EBP2 ELF4 ELK3 ELL2 ELOVL4 ELOVL5 ELOVL6 EMC2 EMC8 EML1 ENAH ENDOD1 ENO1 ENO2 ENPP1 ENPP2 ENSA ENTPD7 ENY2 EPB41L1 EPB41L3 EPB41L5 EPN2 EPOR EPS15 ERAP1 ERCC2 ERCC6L ERGIC3 ERI1 ERI3 ERRFI1 ESCO2 ESPL1 ETFDH ETHE1 ETS1 ETV4 EVC EWSR1 EXO1 EXOC5 EXT2 EXTL3 EZH2 F2RL2 F3 FAABTP FABP3 FADD FADS1 FADS2 FADS3 FAF2 FAH FAM111B FAM114A2 FAM120A FAM120C FAM131A FAM162A FAM162B FAM168A FAM171B FAM20C FAM216A FAM234B FANCA FANCB FANCD2 FANCI FAR2 FBLIM1 FBN2 FBXL2 FBXL7 FBXO21 FBXO3 FBXO34 FBXO45 FBXO7 FCHO2 FDFT1 FDX1 FEM1B FEN1 FER1L6 FES FEZ2 FGF11 FGF2 FGF5 FH FHIP2A FHL1 FHL2 FIBCD1 FIG4 FIGN FILIP1 FKBP10 FKBP1B FKBP3 FKBP9 FKRP FKTN FLNA FLOT2 FNBP1L FOSL1 FOXM1 FOXP1 FOXP2 FRRS1 FSD1 FST FSTL1 FTL FUCA2 FUT8 FYN FZD6 G0S2 G3BP1 G6PD GABBR2 GABRB1 GAL3ST4 GALC GALM GALNT1 GALNT15 GALNT6 GALT GAS2L3 GBE1 GBF1 GBP1 GBP2 GBP4 GCC1 GCSH GDF11 GEM GEMIN2 GEMIN5 GET1 GGH GHDC GID8 GINS1 GINS2 GINS4 GJC1 GJD3 GK GLG1 GLIPR1 GLIPR2 GLMN GLO1 GLT8D2 GM2A GMDS GMNC GMNN GMPS GNAQ GNE GNG12 GNG2 GNPAT GNPTAB GOLM1 GOLM2 GOLT1B GOSR1 GPC6 GPD1L GPI GPR161 GPR173 GPR180 GPR37 GPR63 GPR85 GPRC5B GPSM2 GPX1 GPX4 GRAMD1B GREM1 GRK3 GRPR GSPT1 GSR GSTA4 GSTM1 GSTM2 GSTM4 GSTM5 GTF3C2 GTSE1 H1-3 H1-5 H2AC12 H2AC13 H2AC14 H2AC15 H2AC17 H2AC8 H2AZ1 H2BC11 H2BC12 H2BC13 H2BC14 H2BC15 H2BC17 H2BC18 H2BC21 H2BC3 H2BC9 H3C2 H4C4 H6PD HACD1 HACD2 HACD4 HASPIN HAUS1 HAUS4 HAUS6 HBD HBE1 HBG2 HCFC1R1 HDAC1 HDAC3 HDGF HDGFL3 HEATR5A HECA HECTD2 HECW1 HECW2 HEG1 HELLS HERC4 HGF HIF1A HIKESHI HIP1 HIPK3 HJURP HLTF HMGA2 HMGB1 HMGB2 HMGB3 HMGCS1 HMGN3 HMGN4 HMMR HNRNPA1 HNRNPC HOXA2 HOXB7 HP1BP3 HPRT1 HPSE HR HRH1 HS2ST1 HS3ST5 HSD17B12 HSDL2 HSP90B1 HTR1B HYCC1 HYLS1 IARS1 IBTK ICAM1 ICMT IDE IDH1 IDH2 IDI1 IDS IFI30 IFIT2 IFIT5 IFNAR1 IFT25 IFT57 IFT80 IFT81 IGF2BP3 IGFBP5 IGSF8 IKBKE IL12A IL15 IL1B IL6 ILK IMPDH1 IMPDH2 INHBE INIP INPP4B INPP5B INSIG1 INVS IPMK IPO5 IPO7 IPPK IQGAP3 IRAK2 IRAK3 IRS1 ISCA2 ISOC1 ITFG1 ITGA2 ITGA3 ITGA4 ITGA5 ITGAV ITGB1 ITGB3 ITGBL1 ITPRIPL1 ITSN1 JADE1 JAM2 JAM3 JKAMP KAT2B KAT7 KATNAL1 KATNBL1 KBTBD6 KCNE4 KCNK2 KCTD12 KCTD17 KCTD18 KCTD20 KCTD3 KDELR1 KDELR2 KDM1A KDM1B KDM5B KIAA0513 KIAA1191 KIF11 KIF14 KIF15 KIF18A KIF18B KIF20A KIF20B KIF22 KIF23 KIF24 KIF2C KIF4A KIF5A KIFBP KIRREL3 KITLG KLF12 KLF9 KLHDC2 KLHL11 KLHL13 KLHL36 KLHL42 KMT5A KNL1 KNSTRN KNTC1 KPNA2 KXD1 L3MBTL2 LAGE3 LAMA4 LAMC1 LAP3 LARGE1 LARP6 LARS2 LASP1 LASP1NB LAYN LCA5 LCMT2 LCP1 LDHB LDLR LDLRAD3 LEO1 LEPR LEPROTL1 LHFPL2 LIFR LIN52 LIN7A LIN7C LIPA LIX1L LMAN1 LMAN2L LMBRD2 LMNA LMNB1 LMO4 LMOD1 LNX2 LOC728392 LONRF1 LOXL1 LOXL3 LOXL4 LPAR1 LPCAT4 LPIN1 LRBA LRCH2 LRIG1 LRP11 LRP8 LRR1 LRRC15 LRRC49 LRRC58 LRRC8D LRRK1 LRRN3 LSM12 LSM5 LSS LTBP1 LTBR LXN LYPLA1 LYPLA2 LYRM2 MACIR MAD2L1 MAD2L2 MAGED1 MAGED2 MAGI2 MAGT1 MALT1 MAMLD1 MAN1A1 MAN1C1 MAN2A1 MANBA MANBAL MAP1A MAP3K12 MAP4 MAPK1 MAPK10 MAPK8IP1 MAPKAPK2 MAPKAPK3 MAPRE1 MARCKS MARVELD1 MASP1 MATN2 MATN3 MB21D2 MBLAC2 MBNL2 MBOAT2 MCFD2 MCM3 MCM6 MCM8 MCU MDFIC MDGA2 ME1 ME3 MECOM MED21 MED27 MED28 MEIS1 MEIS2 MEIS3 MELK MET METRN METTL3 METTL9 MFF MFN1 MGAT2 MGLL MGST1 MICAL2 MICAL3 MICU3 MID1 MINPP1 MIOS MIS18A MIS18BP1 MITF MKI67 MLEC MMACHC MMD MME MMP1 MNAT1 MNMIP1 MOB1A MOB1B MORN2 MOSPD2 MPP1 MPP4 MPZL1 MRPL13 MRPL19 MRPL30 MRPL50 MRPS14 MRPS15 MRPS28 MSH6 MSMO1 MSN MSX2 MTA3 MTCL3 MTFR2 MTMR1 MTMR4 MTRR MTX1 MUL1 MXRA5 MYBL1 MYBL2 MYC MYLK MYO10 MYO18A MYO1C MYO1D MYPN MZT1 N4BP2 NACAD NAE1 NAGA NAV2 NBPF10 NBPF14 NBPF3 NCAPD2 NCAPG NCAPG2 NCAPH NCEH1 NCK1 NCK2 NCSTN NDC1 NDC80 NDFIP1 NDRG3 NDRG4 NDST1 NDUFA9 NDUFB4 NECAP1 NEDD1 NEDD4 NEIL3 NEK2 NEK9 NEMP1 NETO1 NEURL1B NF2 NFATC4 NFE2L2 NFE2L3 NFIA NFIL3 NFKBIA NFU1 NHP2 NHSL2 NHSL3 NID1 NID2 NIF3L1 NIFK NINJ1 NIPSNAP1 NIT2 NLGN1 NLGN2 NLK NLN NLRC5 NLRP3 NLRX1 NMD3 NME4 NNT NOL10 NOMO2 NOTCH2 NPTX1 NQO1 NR1D2 NR2F2 NR3C2 NRDC NREP NRIP1 NRIP3 NRP1 NSMAF NT5DC2 NT5E NTN4 NUAK2 NUCKS1 NUDCD2 NUDT1 NUDT11 NUDT15 NUDT19 NUDT4 NUF2 NUMBL NUP107 NUP155 NUP205 NUP88 NUP93 NUSAP1 NXPE3 NXT2 OAF OGDH OGFRL1 OIP5 OLFML3 OPHN1 OPN3 OR10Q1 OR10W1 OR2W3 OR51B5 OR51E2 ORAI1 ORC1 OSBP OSBPL1A OSBPL6 OSGIN2 OSR1 OSTC OSTM1 OTUD4 OXSR1 OXTR P2RX4 P3H3 PA2G4 PABPC1 PAFAH1B2 PAFAH1B3 PAICS PAK1 PAMR1 PANX1 PAPOLA PAQR3 PAQR5 PARP16 PARP3 PARPBP PAWR PBK PBX3 PCDH18 PCDHB13 PCDHB16 PCDHB9 PCDHGA2 PCDHGC3 PCOLCE PCSK5 PCYOX1L PDCL PDE12 PDE4DIP PDE5A PDE7A PDIA4 PDK1 PDK3 PDP2 PDXP PDZK1 PEA15 PEAK1 PECAM1 PECR PEG10 PELI2 PELO PEPD PERP PEX19 PEX2 PEX6 PFAS PFKFB3 PFKFB4 PFKM PFN2 PGAP4 PGD PGM1 PGM2 PGM3 PGM5 PGRMC1 PHC1 PHF5A PHF6 PHKA1 PHKG2 PHLDA1 PHLPP1 PHLPP2 PIAS3 PIGB PIGK PIGS PIK3C2A PIK3CD PIM2 PIN1 PIP5K1A PITHD1 PITRM1 PJA1 PKDCC PKIA PKIG PKM PKP4 PLCB1 PLCB3 PLD1 PLEKHA2 PLEKHO1 PLK1 PLK4 PLOD1 PLOD2 PLOD3 PLPP3 PLPP6 PLPPR2 PLPPR4 PMP22 PNKD PNMA2 PNP PNPO POC1A POFUT1 POFUT3 POGLUT3 POLDIP2 POLE2 POLE4 POLI POLQ POLR1D POLR1E POLR3D POLR3G POMK POPDC3 PPA2 PPARA PPARG PPFIBP1 PPFIBP2 PPHLN1 PPIA PPIF PPP1R11 PPP1R12A PPP1R12B PPP1R15B PPP1R3B PPP1R3C PPP1R7 PPP2R3A PPP2R5C PPP3R1 PPT1 PPTC7 PRC1 PRCP PRDX2 PRDX3 PRIM2 PRKACB PRKAR1A PRKAR2A PRKAR2B PRKCA PRKCH PRKCI PRKD1 PRKD3 PRKG1 PRKG2 PRKRA PRLR PROCR PRPF40B PRPH2 PRPS1 PRPS2 PRR11 PRR16 PRRG1 PRRT3 PRRX1 PRSS12 PRSS23 PRTFDC1 PRUNE1 PSCA PSG11 PSG7 PSIP1 PSMA2 PSMA3 PSMA6 PSMB10 PSMB8 PSME1 PSME2 PSRC1 PTDSS1 PTGER2 PTGER4 PTGES3 PTGFR PTGR1 PTGS1 PTK2 PTN PTP4A2 PTPN13 PTPN2 PTPN9 PTTG1 PTX3 PURG PUS7L PYCARD PYGL PYGO1 PYGO2 QPCT QPCTL QSOX1 QTMAN RAB10 RAB11FIP2 RAB12 RAB20 RAB27A RAB2B RAB31 RAB3B RAB3D RAB42 RAB7B RAB9A RABGEF1 RACGAP1 RAD23B RAD51AP1 RALA RALGAPA2 RALGPS2 RANBP1 RANBP3 RAP1GAP2 RAP1GDS1 RAP2A RAPGEF4 RARG RARRES1 RASA2 RASA3 RASSF3 RASSF4 RAVER2 RBBP4 RBIS RBMS3 RBSN RCAN3 RCN1 RECK RELL1 REV3L RFC5 RFK RGMB RGN RGS20 RGS9 RHBDF2 RHNO1 RHOBTB3 RHPN2 RIC1 RIDA RIOK3 RIPK2 RMDN3 RMI1 RMND5B RNASE4 RNASEH2A RNASEH2B RNASEL RND3 RNF138 RNF139 RNF144B RNF145 RNF150 RNF157 RNF170 RNF181 RNF182 RNF26 RORA RP2 RPF2 RPGRIP1L RPL39L RPRD1A RPSA2 RRM1 RRM2 RSRC1 RTF2 RTP4 RTTN RUNX1T1 RYBP S100A2 S100A6 S1PR2 SACK1D SACS SAMD12 SAMD14 SAMD3 SAMD4B SAP30 SAPCD2 SASS6 SC5D SCAI SCAMP1 SCARA3 SCARB2 SCCPDH SCFD2 SCLT1 SCMH1 SCML1 SCN7A SCN8A SCN9A SCOC SCRN1 SDC2 SEC11C SEC14L2 SEC23A SEC61A1 SEC61A2 SEH1L SEL1L SELENBP1 SELENOF SELENOM SELENOP SELENOT SELPLG SEMA3A SEMA3B SEMA3F SEMA4B SEMA4F SEMA6D SERP1 SERP2 SERPINB2 SERPINE1 SERPINF1 SERPING1 SGCB SGCE SGO1 SGO2 SGTB SH2D4A SH3GLB2 SH3PXD2B SHANK1 SHC3 SHCBP1 SHISA4 SHROOM2 SHROOM3 SIK2 SIX4 SKA2 SLC11A2 SLC15A4 SLC16A1 SLC16A2 SLC16A4 SLC16A7 SLC1A1 SLC25A11 SLC25A12 SLC25A40 SLC25A43 SLC30A5 SLC35A4 SLC35F3 SLC35G2 SLC38A2 SLC38A4 SLC39A11 SLC39A8 SLC39A9 SLC41A2 SLC43A1 SLC44A1 SLC44A2 SLC49A4 SLC4A8 SLC50A1 SLC71A1 SLC7A5 SLC8A1 SLC9A7 SLFN11 SLIT2 SLITRK6 SMAD1 SMAD2 SMAD4 SMAD9 SMAGP SMAP2 SMARCC2 SMARCD1 SMARCD3 SMC2 SMC4 SMCR8 SMIM14 SMIM15 SMIM3 SMPDL3A SMS SMUG1 SNAI2 SNAPC1 SNAPC3 SNTB1 SNTB2 SNX12 SNX18 SNX2 SNX25 SNX4 SOAT1 SOBP SOCS1 SOCS5 SOCS6 SOD1 SOD2 SORL1 SOWAHC SOX11 SOX12 SPAG5 SPATA13 SPC24 SPG21 SPIDR SPINDOC SPIRE1 SPOCD1 SPPL2A SPRN SPTBN1 SPTLC3 SPTSSA SQLE SQSTM1 SRI SRP9 SRPK1 SRPX SRPX2 SRXN1 SSH2 SSPN SSR3 SSRP1 SSTR1 ST3GAL1 ST3GAL2 ST3GAL3 ST3GAL4 ST6GAL1 ST6GALNAC3 ST6GALNAC4 ST6GALNAC5 ST6GALNAC6 ST8SIA2 STARD3NL STARD4 STARD9 STAT6 STEAP1B STEAP2 STIL STK17A STK17B STK3 STK32A STK32B STON1 STRADB STRIP2 STRN STS STT3B STX10 STX17 STX1B STXBP4 SUDS3 SUGCT SUMO1 SUMO2 SV2A SYNC SYNGR3 SYNPO SYT1 SYT11 SYTL2 SZRD1 TAB2 TACC1 TACR1 TAF5L TAF9B TALDO1 TANC2 TANK TAOK3 TARBP1 TARS3 TBC1D2B TBC1D5 TBC1D9 TBCA TBX2 TBX5 TBXAS1 TCEA1 TCEAL1 TCEAL3 TCEAL7 TCF12 TCFL5 TCP11L1 TCTA TDRD7 TECR TEF TENM3 TENT4B TENT5B TEX2 TFDP1 TFDP2 TFG TFPI TGFBI TGFBR1 TGFBR2 TGFBR3 TGOLN2 THBS1 THBS2 THRB THSD4 TIA1 TIAM2 TICRR TIFA TIGD2 TIMP4 TIPE1 TJP2 TK1 TKT TLCD4 TLN2 TMCC1 TMCC2 TMED10 TMED2 TMED4 TMED7 TMEFF2 TMEM102 TMEM11 TMEM119 TMEM126A TMEM130 TMEM131L TMEM132A TMEM135 TMEM140 TMEM14A TMEM14B TMEM14C TMEM154 TMEM164 TMEM165 TMEM168 TMEM171 TMEM181 TMEM205 TMEM256 TMEM260 TMEM265 TMEM33 TMEM35A TMEM43 TMEM62 TMEM65 TMEM97 TMOD1 TMOD2 TMPO TMSB4X TMTC3 TMTC4 TMX1 TNC TNFAIP3 TNFAIP8 TNFRSF11B TNFRSF19 TNFRSF1A TNFRSF1B TNFRSF21 TNFRSF8 TNFRSF9 TNFSF12 TNIK TNNT1 TNPO1 TOMM20 TOMM22 TOMM34 TOMM40L TOP2A TOR3A TOX TP53BP1 TP53BP2 TP53INP2 TP53RK TPCN1 TPGS2 TPMT TPST1 TPX2 TRABD2A TRAF3IP2 TRAFD1 TRAM2 TRANK1 TRHDE TRIM16 TRIM2 TRIM24 TRIM46 TRIM58 TRIM59 TRIP13 TRMT5 TRNAU1AP TROAP TRPC1 TRPC3 TRPC4 TRPC6 TRUB1 TSLIG3B TSPAN5 TSR1 TTC21B TTC27 TTC39C TTK TTYH3 TUB TUBA1A TUBA1B TUBA1C TUBA4A TUBB TUBB2A TUBB2B TUBB3 TUBB4B TUBGCP3 TUFT1 TVP23B TWIST1 TXN TXNRD1 UBA2 UBA5 UBA7 UBE2C UBE2E1 UBE2E2 UBE2L6 UBE2S UBE2T UBE3C UBL3 UBQLN2 UBQLN4 UBR3 UBTD2 UCK2 UGCG UGDH UGGT1 UHMK1 UHRF1 UHRF2 UNC119 UNG UROD UROS USP13 USP24 USP28 USP46 UST UTP23 UXS1 VAMP3 VAMP4 VAPA VCL VDAC3 VEGFC VEPH1 VEZF1 VHL VIM VMA21 VMA22 VOPP1 VPS26B VPS36 VPS37C VPS41 VPS45 VRK2 VSTM4 VTN VWA1 WASF1 WASF3 WDCP WDHD1 WDR45B WDR54 WDR76 WDR83OS WIPF2 WNK1 WTAP WWC1 XPO6 XPR1 XYLT1 YES1 YME1L1 YPEL4 YRDC YWHAG YWHAQ ZBED6 ZBTB33 ZBTB38 ZBTB41 ZC3H11A ZC3H7B ZCCHC9 ZDHHC16 ZDHHC2 ZEB2 ZFAND6 ZFHX4 ZFYVE16 ZFYVE9 ZHX1 ZMYM3 ZMYM4 ZMYND11 ZNF106 ZNF146 ZNF215 ZNF22 ZNF395 ZNF511 ZNF639 ZNF664 ZNF710 ZNF804A ZNF883 ZNRF1 ZSCAN26 ZWILCH ZWINT ZXDB
Column: elife-53375-supp3.xlsx-201811_List_DnZ1-Table_S3-_Genes_down-regulated_upon_H2A_Z_1_depletion_in_WI38_cells
Caption: Genes down-regulated upon H2A.Z.1 depletion in WI38 cells

Genes (707): AATF ABCC1 ABCE1 ABCF1 ACAA2 ACSL5 ACSS2 ADAM12 ADAMTS20 ADHFE1 ADM AFF3 AGBL3 AGER AGT AIFM2 AK9 ALDH2 ALDH6A1 ALDH7A1 ANK2 ANKMY2 ANKRA2 ANKRD10 ANKRD18A ANKRD33B ANKRD54 ANXA3 ANXA4 AP4B1 APOBEC3C APOBEC3D APOD ARF1 ARF5 ARHGAP17 ARHGAP26 ARHGEF10 ARL10 ARL13B ARMC5 ARNT2 ARSK ARTN ASL ASXL3 ATG14 ATG16L2 ATG9A ATP1B3 ATP6V0D1 ATRN ATXN3 B4GALT1 B4GALT3 BAHD1 BAK1 BBS1 BCL2A1 BCL2L13 BCL3 BCL7B BDNF BOC BOP1 BRCA1 BRMS1L BTF3 BUD23 BYSL C16orf96 C1QL4 C1S C1orf56 C21orf58 C21orf91 C6orf47 C8orf76 CA3 CALCOCO2 CAMK2G CAP2 CARD16 CASQ1 CBLL1 CCDC102B CCDC183 CCDC188 CCDC6 CCNK CCS CCSAP CCT2 CCT4 CD226 CD33 CD99L2 CDCP1 CDH11 CDH6 CDIPT CDK14 CDK5R2 CDK8 CDKN1A CEMIP2 CENPC CENPP CEP104 CEP19 CEP192 CEP295 CEP57L1 CERT1 CETN2 CFAP263 CFL1 CGREF1 CHKA CHM CHMP4B CISD3 CLCA2 CLIP4 CLSTN2 CNIH3 CNN3 CNNM4 CNOT12 CNTN4 COASY COL11A1 COL4A5 COL4A6 COLQ COMMD9 COPS9 CORO2B COX15 CPE CPEB2 CPLANE1 CPNE5 CRACR2A CRCP CREB3L2 CRPPA CSMD2 CSRNP3 CTBS CTNNAL1 CTSO CTTN CUTA CXCL14 CYGB CYRIA DDB2 DDI2 DDX19B DERA DGKB DGKG DHCR7 DHRS9 DHX37 DIAPH3 DISP1 DLAT DNAAF19 DNAI3 DNAJA4 DNAJB14 DNAJC11 DNAJC15 DNMBP DOCK3 DOCK9 DOK1 DPCD DPP10 DRC3 DTD1 DUS2 DUSP14 DXO DYNLL2 DYNLT2B EBNA1BP2 EBP ECH1 EFCAB5 EFNB3 EFTUD2 EHD3 EIF2B1 EIF2B5 EIF3B EIF4E2 ELMO2 ELOA ENPP4 ERMAP ERMP1 EXOSC4 EXOSC5 EXOSC7 EZR FAM131C FAM133B FAM13C FAM180A FAM216A FAM241A FAM53C FAM76B FANCB FARSA FBXO32 FDXACB1 FGGY FIBP FKBP1A FKBP7 FOCAD FREM2 FSTL4 FUT9 FUZ GAB2 GAB3 GADD45GIP1 GALNT3 GCN1 GCNT1 GCNT2 GEMIN4 GEMIN7 GFAP GFER GFOD1 GFUS GGT1 GLE1 GLRX3 GMEB1 GNG2 GOLGA8N GON7 GPANK1 GPAT3 GPATCH1 GPC4 GPM6B GPN1 GPRIN1 GPSM3 GRHL3 GRIN2C GSPT1 GSTM2 GSTO1 GSTO2 GTF2F1 GTF3C6 H2AC15 H3C3 HACD1 HADH HAPLN2 HCCS HDAC6 HECW2 HGH1 HIPK2 HK1 HMGCS1 HMOX1 HOMER2 HOXB9 HPS3 HSPB2 HSPD1 HTRA2 HYDIN IDS IFIT1 IFIT2 IFNAR2 IFRD2 IGF2BP2 IGSF10 IHO1 IKZF2 IL17RA IL17RC IL24 IMPDH1 INTS5 IRAK1BP1 ITGB8 ITPA ITPKC IVNS1ABP JAGN1 KANTR KATNAL2 KCND3 KCNG3 KCNJ2 KCTD10 KCTD2 KDM2A KEAP1 KHNYN KIAA1671 KIF26B KLHDC7A KLHL22 KLHL8 LAMB2 LCMT1 LDLRAP1 LEMD1 LIG1 LMBR1 LRP1 LRP12 LRRC1 LRRC37A LRRC58 LRRC7 LRRC70 LRRC75A LYST LZIC MAGEA11 MAGEA3 MAGEA6 MAGI2 MAMDC2 MANSC1 MAP1LC3C MAP2K6 MAP3K1 MAP3K21 MC1R MCUB MED27 MEGF9 METTL8 MGAT4A MGLL MILR1 MKNK2 MKS1 MLLT11 MMP2 MMP7 MPPED2 MPZL3 MRFAP1L1 MRPL12 MRPL16 MRPL32 MRPL45 MRPL52 MRPS30 MRPS7 MSH4 MSRB3 MTBP MTCH1 MUC19 MYEF2 MYO1A MYO5C NAA16 NAALADL2 NANOS1 NAT10 NBEAL1 NCBP2AS2 NCKAP5 NDUFS5 NEBL NEDD4L NEIL2 NEMP1 NEO1 NEURL4 NFATC3 NFE2L1 NHP2 NIFK NISCH NKTR NLGN3 NLRP3 NME7 NOB1 NOP16 NOP2 NOS2 NOS3 NOSTRIN NPIPB4 NPM3 NR2C1 NR2F6 NSFL1C NT5DC1 NUDT12 NUP210L OPRK1 OTUD3 OTUD4 OTUD7A PABIR2 PARP4 PATZ1 PAX5 PBDC1 PBX1 PCDH11X PCDHA1 PCDHB11 PCDHGB1 PCED1B PDCD2L PDE10A PDE11A PDE6A PDK2 PER3 PEX14 PEX5 PFN1 PGAP1 PHF2 PHF3 PI3 PI4K2B PID1 PIGZ PIP5K1A PKP2 PLAC1 PLAUR PLCB4 PLEKHD1 PLEKHG4B PLEKHN1 PLIN2 PLIN4 PLPP3 PLXNA4 PLXNB2 PNISR PNMA6A POLG POLG2 POLH POLN POLR1D PORCN POU5F2 PPL PPP1R18 PPP2R1A PPP2R5A PPP3CA PRDX6 PRELID1 PRKCH PRMT5 PRODH PRPF31 PRRG1 PRUNE1 PSEN2 PSG11 PSG3 PSG8 PSMB7 PSMD13 PSMD4 PTPA PTPN14 PTPN21 PTPRC PYGO2 PYROXD2 QDPR R3HDM2 RAB32 RABEPK RABGEF1 RAC2 RALB RANBP17 RAP2B RASSF6 RBFOX1 RBL1 RBM41 RCC1L RCCD1 REEP2 REEP5 RETREG1 REV1 RFPL4A RFX7 RGMA RGS14 RHOT1 RING1 RND2 RNF135 RNF139 RNF187 ROBO1 ROR1 RPL7L1 RRM2 RRM2B RUFY2 RUVBL1 S100A16 S100A4 S1PR2 SAMD9L SAP130 SAPCD2 SBF2 SBSPON SCIN SCN2A SDHAF4 SEMA3B SEMA3D SENP8 SERAC1 SERINC2 SERPINH1 SESN1 SF3A1 SF3A3 SFXN4 SH3BGRL3 SH3GL2 SH3KBP1 SHQ1 SHROOM3 SIAH1 SIAH2 SIGLEC9 SIGMAR1 SKOR1 SLC12A4 SLC20A1 SLC25A19 SLC25A44 SLC26A7 SLC27A5 SLC29A3 SLC2A10 SLC35G1 SLC38A2 SLC44A1 SLC45A3 SLC61A1 SLC6A16 SLC7A9 SLC9A6 SLCO1A2 SLF1 SLFN12 SLFN13 SLIT2 SMC2 SMC5 SMIM10L2A SMUG1 SMYD5 SNAP91 SORBS2 SOX6 SP100 SP140 SP4 SP6 SPACDR SPAST SPATA6 SPMIP9 SPRYD3 SPTBN2 SPTBN5 SRCAP SRGAP2C SRRD SRSF9 SRXN1 SS18 SSBP2 STAG2 STEEP1 STK10 STK36 SUOX SWT1 SYMPK SYNE2 SYP SYT8 TCAIM TCN2 TEKTIP1 TEX261 TLCD1 TLR6 TMC7 TMCO6 TMEM170B TMEM184B TMEM239 TMEM265 TMEM62 TMT1A TNFRSF21 TNIP2 TPM2 TRABD2A TRAFD1 TRAM2 TRAPPC14 TRAPPC9 TRDMT1 TRIB1 TRIM22 TRPS1 TRPV1 TSEN15 TSPAN2 TSPAN6 TTC3 TTPAL TUBA3C U2AF1L4 UBE2B UBE2E1 UBXN8 UCHL3 UNG UNK UQCR10 UQCRFS1 URM1 USP16 USP49 USP5 VARS1 VCP VIPAS39 VPS37B VSIG1 VWA7 VWF WDR70 YAP1 YARS2 YIPF2 ZBBX ZBTB12 ZC2HC1C ZC3H6 ZCCHC14 ZCWPW2 ZDHHC20 ZGRF1 ZMYND11 ZNF101 ZNF107 ZNF165 ZNF236 ZNF251 ZNF280D ZNF292 ZNF331 ZNF362 ZNF425 ZNF430 ZNF449 ZNF485 ZNF492 ZNF521 ZNF566 ZNF569 ZNF609 ZNF616 ZNF697 ZNF799 ZNF862 ZNF92 ZSWIM1
Column: elife-53375-supp10.xlsx-20190507_regulatedGenes_OnlyZ12-Table_S10-_Genes_regulated_upon_the_combined_depletion_of_H2A_Z_1_and_H2A_Z_2_in_U2OS_cells
Caption: either H2A.Z.1, H2A.Z.2 or both depletion in U2OS cells are shown in Supplementary files 6–**10**  Genes regulated upon the combined depletion of H2A.Z.1 and H2A.Z.2 in U2OS cells

Genes (383): AADAC ABCB9 ABCC9 ACTBL2 ADAM10 ADAM19 ADAMTS1 ADAMTS12 ADAMTS15 ADAMTS2 ADAMTS8 ADGRB2 ADGRL2 ADORA2B AIF1L AKNA AKT3 ALCAM ANKRD2 ANKRD34B ANO2 ANO3 AP3M1 AR ARHGAP28 ARHGAP33 ASF1B ATF2 ATP10A ATP1A3 ATP1B1 AXIN2 B4GALT5 B4GALT6 BAIAP2L1 BBX BLM C1orf94 C5orf15 C5orf34 CACNA1D CACNA1G CACNA2D1 CADM1 CALU CAMTA1 CAV1 CBR1 CBX1 CCDC80 CCL24 CCN2 CCND1 CCNE2 CCP110 CDH10 CDH2 CEP97 CHRNA3 CHRNA9 CHST3 CHST4 CLIC4 CLSPN CMKLR2 COL18A1 COL4A1 COL4A4 CPNE4 CRACDL CRYAB CSPG5 CXADR CYFIP2 CYP4F11 CYTL1 CYYR1 DDOST DENND2A DENND5B DENND6A DESI2 DEUP1 DGKA DGKK DHTKD1 DIXDC1 DKK3 DNAH6 DNAJC1 DNAJC3 DNMT3A DNMT3B DPYSL3 DPYSL5 DRP2 E2F7 EBF1 EBI3 ECE1 EFCAB14 EFR3B EML4 EMP2 ENTPD4 EPHA10 EPPK1 ERLEC1 EXPH5 F2R F3 FAT1 FBLN5 FBN1 FBN2 FGFR2 FHL2 FLRT2 FNDC3A FNDC3B FRMPD4 FSTL1 FZD6 GALC GASK1B GJA1 GJB3 GLI2 GNAI1 GNAO1 GNG12 GOLIM4 GOLT1B GORASP2 GPER1 GPNMB GPR137C GPR158 GPR27 GPRIN3 GPX8 GSG1 GYG2 HAP1 HEXB HKDC1 HSDL1 HSPA13 HTRA3 HYOU1 IGSF3 IKZF1 IL1RAP IL7R INKA2 IP6K3 IQSEC1 ITGA6 ITGB2 ITGBL1 ITM2B ITPRID1 JAZF1 KANK1 KCNB1 KCNH7 KCNIP1 KCNK1 KCTD16 KDM6A KIF24 KIF5B KLF5 KLHL4 KRT75 LAMA2 LAMP1 LAMP3 LBH LCLAT1 LCOR LGR4 LGR5 LIFR LIMCH1 LIMS1 LLGL2 LMBRD2 LONRF2 LRRN1 LRRN2 LSM14A LTBP1 MAP2 MAP3K8 MAPRE1 MATN2 MBD5 MCAM MCF2L MED13 MED28 MEIS1 MET MEX3C MFAP3 MFAP3L MLC1 MMP10 MN1 MOB3B MVB12B MYBL1 MYCL MYH14 MYOM3 MYPN NACC2 NCAM1 NDST1 NECTIN3 NEGR1 NEK7 NES NLRP10 NMNAT2 NPFFR2 NR2F1 NRAS NRCAM NRG1 NTN1 NUAK2 NUCB2 NUCKS1 NUDT21 NUP210 NUP50 NXN NXPH2 OLFM2 OLFML2A OSBP2 OSTM1 P2RX7 PABPC4L PADI3 PADI4 PANK3 PANX2 PARD6B PCDH7 PCSK5 PDE2A PDGFRA PDGFRL PDIA4 PDPN PEAR1 PHLDB1 PIEZO2 PIK3C2G PITPNM3 PKIA PLCB1 PLK2 PLXDC2 PLXNB3 POFUT1 POGLUT3 POLA2 PON2 POU3F3 PPP2CB PRKACB PRNP PRTFDC1 PTCHD4 PTPN3 PTPRN PTPRU PURB RAB11FIP1 RAB15 RAPGEF5 RCN1 RDX REEP1 RHNO1 RIMKLA RIMS2 RIMS4 RNF157 RNF24 RPA1 RTL9 S1PR3 SANBR SCARA3 SCARB2 SCN4B SDC2 SEC16B SEC23A SEC24A SEL1L SEMA3G SFXN2 SGCD SH3RF3 SHLD2 SLC16A12 SLC47A1 SLC7A5 SLCO2A1 SLITRK4 SMC1A SNAP25 SNAPC1 SNN SORT1 SOX2 SPOCK1 SPP1 SPRED1 SRGAP3 ST3GAL5 STT3A STX6 STYX SULF2 SYNJ2BP SYT17 SYT2 TAFA5 TCF4 TEAD1 TENM2 TENM3 TFEC TGFBR1 THBS1 TLK1 TM7SF3 TMCC1 TMED5 TMEM254 TMEM45A TMEM63B TMEM63C TMEM64 TMTC3 TMX1 TMX3 TNFAIP6 TNNC1 TNNT2 TNRC6A TOMM20 TPM4 TPST1 TRHDE TRIL TSPAN1 TSPAN11 TUB UNC80 VLDLR VSTM4 WDR62 WWTR1 XKR5 XPC ZBTB10 ZBTB20 ZCCHC2 ZFP36L2 ZHX1 ZHX2 ZNF117 ZNF365 ZNF532 ZNF770
Column: elife-53375-supp8.xlsx-201901_ListC3_4_UpZ2_withRPKM-Table_S8-_Genes_up-regulated_upon_H2A_Z_2_depletion_in_U2OS_cells
Caption: with similar expression levels of the bait (Figure 5A and Figure 5—figure supplement 1, **Supplementary file 8**)  Genes down-regulated upon H2A.Z.1 depletion in U2OS cells

Genes (635): A4GALT ABAT ABCE1 ACADS ACBD7 ACCS ACKR3 ACOT7 ACSL4 ACTL6A ACTR3 ACYP2 ADAMTSL1 ADAT1 ADCK2 ADPRS AFG2A AGO1 AGPAT2 AHCYL1 AHNAK2 AKAP11 ALG10 ALKAL1 AMER1 AMH ANKRD28 ANKRD33B ANP32A ANP32E ANXA3 AOX1 AP1M2 AP1S3 APLN APOLD1 APRT ARHGAP23 ARHGAP26 ARHGAP39 ARHGAP42 ARHGEF2 ARMC9 ARMCX5 ARPP19 ASAP2 ASTN2 ATP6V0E2 ATPSCKMT B4GALNT1 B4GALT4 BATF2 BAZ2A BCAM BCCIP BCL2A1 BCL2L1 BCL2L2 BCL7A BICRAL BIRC2 BORCS7 BRI3 BRPF3 BTBD8 C11orf65 C1orf115 C1orf54 CACFD1 CALM2 CAMK1D CANX CASTOR1 CASTOR2 CAVIN3 CCDC148 CCDC170 CCDC34 CCDC47 CCDC51 CCDC57 CCNE2 CCNH CCP110 CD44 CD81 CD99L2 CDC42EP1 CDCA8 CDH2 CDH6 CDR2L CENPH CEP290 CEP43 CEP57 CEP78 CFAP36 CFAP410 CHAC1 CHM CHORDC1 CLCF1 CLDN1 CLDN4 CLIP3 CLU CLVS1 COA1 COL4A1 CORIN CORO1B COXFA4L3 CPTP CRHBP CRK CROCC CRY2 CTAGE1 CTDSPL CTF1 CXCR4 CYB5B CYBA CYBRD1 CYFIP2 CYS1 DAPK3 DARS2 DBNDD1 DCAF13 DDX60L DET1 DHRS3 DHX58 DKC1 DLG4 DLL4 DNAL1 DNM1L DORIP1 DYNLL2 DYRK1A DYRK4 EBI3 EEF1E1 EFNA5 EGLN3 EHHADH EIF4B ELFN1 ELMOD1 EME1 EMG1 EMP2 ENTPD5 EPSTI1 ERBB3 ERCC5 ERCC6 ERP29 ESCO1 ESR1 ETFBKMT ETV1 EXD3 EXPH5 EYA4 FAAP100 FAM117B FAM174C FAM180A FAM199X FAM20B FAM3A FBLN5 FBXL12 FBXL20 FBXO10 FCRLB FCSK FGF7 FIGN FLYWCH2 FOLR3 FOXE1 FOXO1 FOXO4 FRMD5 G2E3 GAB1 GADD45A GALNT3 GCA GCC2 GCNT4 GGA2 GID4 GIPC1 GJA1 GLB1 GLI4 GLRB GMPR GNPDA1 GPAM GPATCH11 GPATCH4 GPBP1 GPC1 GPR155 GPR68 GPRASP3 GTF2F1 GTF3C4 GUK1 GZF1 H1-2 H2AC16 H2AC21 H2AC4 H3C3 H3C4 H3C7 H4C1 H4C2 H4C6 H4C8 HCCS HDAC11 HDHD3 HERC5 HERC6 HES4 HGS HMBS HMCN1 HMGCL HMGXB4 HPX HSD11B1 HSD3B7 HSF1 HSP90AB1 HSPB7 HSPB8 HSPD1 HUWE1 IDUA IFIT1 IGDCC4 IGF2BP1 IGFBP6 IKZF5 IL1R1 INCENP INTS6L IRF2BP1 IRF9 ITGB1BP1 ITPR1 JCAD JUN KALRN KAZN KCNJ6 KCTD4 KIAA1586 KIF3A KIF3B KIF7 KIFC2 KLF11 KLF5 KLHDC3 KLHL2 KRABD2 L2HGDH LACTB2 LAMTOR1 LATS1 LCOR LDLRAP1 LPAR6 LPCAT3 LRCH4 LRP1 LRP1B LTK LUC7L2 LYRM9 MALSU1 MANEAL MAP3K20 MAPK11 MAPRE2 MARCHF2 MARCKSL1 MAST2 MED20 MED25 MED30 MELTF METRNL METTL27 MFSD2A MICAL1 MICAL2 MIEF2 MIER1 MIER3 MIGA1 MINAR1 MIPEP MKLN1 MLLT11 MLST8 MOK MOXD1 MPG MPHOSPH9 MRE11 MRPL36 MRPL54 MRPS10 MRPS18C MRTFB MTARC1 MTBP MTFR1 MTHFD2 MTOR MTX3 MXD4 MYCT1 MYOCD MYOZ2 MYRF NAA50 NADSYN1 NAGPA NAT10 NCAPD3 NCKAP5L NDFIP2 NDUFS3 NEB NEGR1 NEK10 NEK6 NFKBIE NFYA NIBAN1 NIPSNAP2 NME3 NME7 NMT2 NOP53 NOX4 NPPB NRG1 NRTN NRXN3 NSDHL NUDCD2 NUP35 OGFOD3 OXCT1 OXR1 PACS2 PAFAH2 PARM1 PARP9 PATZ1 PCBD1 PCDHB14 PCDHGA2 PCDHGB1 PCLAF PDGFRB PDLIM2 PDXK PEDS1 PFKFB2 PGAM5 PGLS PHF8 PHLDB2 PHPT1 PIGC PIGN PIK3CG PIMREG PKD1L2 PKN1 PLAC9 PLAU PLBD2 PLCD3 PLEKHG4 PLIN3 PMS2 PNMA8A PODXL POLA2 POLD3 POMT1 POR POSTN POU5F1B PPDPF PPIL3 PPM1A PPP1R15A PPP2R5A PPP4R2 PPP4R3A PRAG1 PRDX6 PRELP PROSER2 PRUNE2 PSAP PSD3 PSG4 PSMA4 PSMB5 PSMC2 PSMD14 PTBP2 PTCHD4 PTGIR PTGIS PTPN4 PTPRM QSOX2 RAB23 RAB33B RABGAP1L RAD18 RAD54L RAF1 RASSF1 RBCK1 RBM15B RBM17 RBM47 RBMX RDH11 RETREG2 RFX8 RHOT2 RIGI RIOX2 RIPOR2 RIPOR3 RNASET2 RNF13 RNF185 RNF38 ROBO2 RPL18 RPL18A RPLP1 RPLP2 RPS19 RSAD2 RWDD2B RXYLT1 S1PR3 SAMD13 SCD SCD5 SEC14L5 SEMA3C SERAC1 SERF2 SERPINI1 SETD7 SFXN5 SGSM2 SH2D5 SH3D19 SHFL SHOX2 SHTN1 SIAH1 SLC13A3 SLC16A12 SLC16A5 SLC19A2 SLC1A2 SLC25A33 SLC25A34 SLC31A2 SLC35B4 SLC35D2 SLC35F6 SLC39A10 SLC48A1 SLC66A2 SLC6A8 SLF1 SLX9 SMIM29 SMPD2 SNX33 SP110 SPATA2L SPCS3 SPDL1 SPEG SPRED3 SPSB3 SQOR SRFBP1 SSNA1 SSR1 SSR4 ST3GAL5 STAM STAM2 STC1 STEEP1 STK10 STK32A STK36 STRBP STX11 STXBP6 SUCO SUSD6 SYNE1 SYNE3 SYNGR1 SYNPO2 SYTL3 TACC3 TARBP2 TBC1D32 TBPL1 TDP1 TEAD2 TEAD3 TENM1 TENM4 TIAL1 TIMM10 TMEM101 TMEM120B TMEM170A TMEM187 TMEM222 TMEM250 TMEM47 TMEM69 TMUB1 TNRC6A TOB2 TOLLIP TOM1 TOPBP1 TOX2 TP53I13 TP53RK TPRKB TRAM1L1 TRIM22 TRIM23 TRIM65 TRIP10 TRIP6 TRMT61A TRNP1 TRPM4 TSGA10 TSN TSPYL4 TTC39B TTN TULP4 TXLNA TYW2 UBALD1 UBE2E3 UBE4A UBXN7 ULK2 UMAD1 UPRT USP18 USP37 USP40 UTRN UTS2B VCAM1 VDR VRK1 VSIR WDR62 WFDC3 WFS1 WNK4 WTIP WWC2 XAF1 XDH XRCC1 YPEL2 ZBED5 ZBTB10 ZBTB26 ZBTB6 ZBTB7B ZC2HC1A ZC3H12A ZCWPW1 ZFAND2A ZFP37 ZGPAT ZKSCAN3 ZNF148 ZNF254 ZNF260 ZNF264 ZNF282 ZNF300 ZNF318 ZNF396 ZNF414 ZNF439 ZNF611 ZNF827 ZNF837 ZP1
Column: elife-53375-supp5.xlsx-Feuil1-Table_S5-_Genes_regulated_upon_the_combined_depletion_of_H2A_Z_1_and_H2A_Z_2_in_WI38_cells
Caption: affected only upon depletion of the two isoforms together (371 activated and 320 repressed) (**Supplementary file 5**)  Genes regulated upon the combined depletion of H2A.Z.1 and H2A.Z.2 in WI38 cells

Paper: PMC7048395 (part 2 of 3)
